Paper: PMC12127631 (part 1 of 12)
Gene lists read by software from the paper's tables and supplementary files (Rummagene). Names were converted to human gene symbols, whatever the organism studied; row order is not kept.

Column: mmc3.xlsx-0-Unnamed_0; mmc3.xlsx-0-gene
Genes (1485): NGRN, CCNG1, HTATIP2, ACTR6, RSL24D1, ICOS, IFITM1, CREB3, NDUFA13, PDLIM2, RPP21, EEF1G, TMEM63A, UXT, MRPS31, BTG1, SURF2, PIK3R1, DYNLT3, SOCS1, KLF13, AKT3, FAM32A, TMEM60, C14orf119, RGS14, TNFSF13B, WBP1, CLPP, GET3, ARRDC2, ISCA1, SNRNP35, CCDC107, PCMTD1, LEPROTL1, ZNF830, ZNF32, MIA3, FBXO32, TSLIG2, CD3G, NDUFB1, CD69, CSGALNACT1, CNOT6L, CNOT7, RPL9, TMSB10, CDC42SE1, UBXN1, CD79B, TMED4, PLEKHA1, ALKBH7, ISG20, PDCD7, DMAC1, UFC1, CD247, FYB1, TP53INP1, C19orf53, ZNF91, S1PR1, IRAK4, LIMD2, EPHA4, UQCRB, PLRG1, PTRHD1, ZFTRAF1, MRPS30, PRDX5, TRIM5, BIRC3, PBDC1, STK38, ICAM3, DUSP11, PQBP1, LAMTOR2, HIGD2A, MACO1, PSMG4, KRABD5, ARHGAP45, TMEM223, NDUFB4, TRAPPC6A, RPL22, CHMP7, GATA3, NDUFB9, PPCS, ENDOG, MRPL43, TMEM219, ISCU, UCP2, NCOA7, ARHGDIB, IFI27L2, RPS19BP1, CHCHD5, JADE2, ESR2, APOL3, SNRPN, BTF3, DCTN3, ZMAT2, CATSPERB, CPNE1, DEMA1, A1BG, G3BP2, DCTN2, ABHD14B, ZCRB1, CCNDBP1, RPL29, RPL38, VPS51, SATB1, SLC25A46, TMEM156, RPL6, MYG1, EIF3I, DNAAF2, EIF2A, GLT8D1, OCIAD2, CCS, RPS4X, ABHD17A, RBMX2, LEF1, ETHE1, RPS4Y1, YPEL5, MRPL36, TNKS2, PSMD6, ABCA5, RGS1, SS18L2, TRMT10B, CDC26, C18orf21, PEX6, RWDD1, MRPS6, RPL8, CD27, C16orf54, CD59, STK16, NCBP2, CIRSR, FYRD1, SUMO2, OCIAD1, TRIM4, GTF2B, RPS27, RPL36A, UBE2B, COMMD7, SDF2, ZFAND1, EEF2, DNAJC4, CDKN1B, PSMD9, ATP5PD, TSHZ2, COX6C, CXCR4, EIF4B, BCL9L, BACH2, ECH1, GZMM, BKGD, RIPOR2, ATXN7L3B, RNF113A, MXD4, CORO1B, SELL, UROS, COX6A1, SNAPIN, SPCS2, FBXO25, SLC7A6OS, CD96, MPRIP, PFDN5, LIME1, GBP2, BBLN, XBP1, NOB1, MRPS18B, RPLP1, SLAMF6, CSTF1, ERG28, FAM117B, XRN1, CIRBP, MAGED1, HNRNPA1, DPH5, TMEM256, TSC22D4, NR3C2, NXPE3, ZNF302, RBCK1, SH2D1A, TRAPPC4, PPP1R7, EEF1A1, PEBP1, TMEM14C, COX7A2L, ODF2L, NELL2, MVP, SPSB3, SRP19, CNBP, ESD, PURA, CDC25B, SEC11C, ZBTB20, DDX18, RNF7, CNPY2, MICOS13, COPE, ISCA2, SRSF5, CCDC25, CD37, CLDND1, RNF146, ZNF770, GIMAP7, CDK2AP2, SERP1, MYL12B, ARAP2, ZFP90, EVI2B, ZNF33B, FSAF1, ELP2, NDUFC2, NLRC3, KLF12, PRR13, RGS10, SENP7, EEF1D, RPL32, GPR155, NEDD8, SDHAF2, MPLKIP, RINL, CMTM8, PLAAT4, TRAFD1, TSSC4, ANGPT2, RCAN3, GIMAP6, PABPC1, CSTF2T, GTPBP8, RPS5, ASF1A, BATF, SNED1, CCDC59, ING4, IFT57, OSTC, ACTR8, SBDS, FBRS, NDUFB11, TMEM141, FAM78A, LINS1, FLYWCH2, SRPRA, COA6, HEXA, SUN2, SOD1, RPL23A, GLRX, TRAT1, CTLA4, IPCEF1, SLC25A38, HLA-A, GBP4, ZBTB24, DPM3, TLE5, RAB33A, JTB, ALOX5AP, DEXI, MAF1, MRFAP1L1, CD2, FBXO33, MAP2K2, TXNL1, C15orf61, RPL41, RCN2, SNW1, U2AF1L4, ATM, FAM114A2, SUSD3, IKZF2, CCDC174, C19orf12, GTPBP6, TMEM147, CASP6, CD52, ZNF22, RORA, APOL1, HELB, GBP1, COA3, IKBKE, CST7, ABLIM1, ABRACL, SEPTIN6, PCED1B, MT1F, MRPL33, CYBA, CCL5, ZC3H15, PWP1, POGLUT1, SMARCE1, TENT5C, RPF1, RPLP2, ATMIN, RPL13A, TNFRSF25, RWDD3, SUMO1, PSMB8, SNAP47, CAMLG, FNTA, RPL27, COPS5, VAMP5, TOMM22, FAM89B, NDUFC1, NICOL1, THG1L, RPL30, NEK1, FMC1, CWC15, TOX4, MRFAP1, PPM1K, CD7, EVA1B, USP9Y, NDUFB7, ZNF766, IL2RG, ZMAT3, CEBPZOS, SOS1, IRF9, PFDN4, UBASH3A, RPL3, IFITM2, SLC35D2, TUT4, EIF1B, PMPCB, BRK1, CCDC66, TXK, CRY1, RSL1D1, ANKRD49, GTPBP10, ERLEC1, PIK3IP1, EIF3H, GPN1, CRIP1, TMEM101, DNAJA2, CCR7, TMEM203, ZNF524, HDDC2, MPHOSPH10, NCR3, GIMAP2, PDCD6, PRKCQ, TBCA, THOC7, MRPL34, CPOX, RPS27L, DRAP1, CEACAM21, S100A11, COX7B, GALT, ACYP2, RNPC3, RACK1, BCL11B, BEX2, BTN3A3, UQCR10, CCNQ, ZNF44, HLA-F, IL27RA, SSU72, THAP1, IFT20, COX7A2, GPS2, ZNF581, MT1E, MIF4GD, KLHL24, STAT1, ECI2, RPL21, GMPR2, CCDC85B, STX16, PSME1, SYF2, EIF4A2, RPL37, PYCARD, PYHIN1, ABRAXAS1, SYNRG, LSM10, RPS19, UTP3, FBXL15, TOMM20, NDUFA7, RPS10, TEX264, APOBEC3G, POLR2C, TMEM140, ZNF224, EIF2S3, ZNF585A, PTPN4, CNN2, CHURC1, SMAD3, TMEM126B, GCHFR, TNFSF8, DDX27, C1RL, MRPS14, DUSP23, CASD1, SPOCK2, C18orf32, MTERF4, ATP5MK, PYROXD1, RPS20, RPL14, SP140L, ATRAID, EGLN3, CXCR6, OFD1, ORMDL2, PRKCH, PPWD1, ZNF101, EAPP, SERPINB9, RPS28, TRIM22, ETFB, CD40LG, IGSF9B, EZR, WHAMM, PLAC8, LSM1, CYFIP2, TSPO, APRT, MAP1LC3B, EMB, SMAP2, SPAG7, MMADHC, MAX, NMT2, BIN2, TINF2, ZFP36L2, DECR1, GNPDA1, TSR2, STAT4, HEBP2, SQSTM1, PATJ, COMMD6, PRKACB, NME2, RAB18, OST4, VAMP2, CD200R1, P4HTM, MPC2, HAX1, MGAT4A, WDR83OS, TTC19, RSBN1, SIRPG, LRRN3, BCAS2, FLT3LG, TNFSF12, PPDPF, ERP29, LENG1, ARLN, JAK1, NDUFA3, RPSA, IFI35, LAT, ANKZF1, HMCES, ZRANB2, RHOF, CCNI, ELOB, TATDN1, CCDC97, EVL, MTIF3, ZC3H8, HINT1, PPP1R18, NDUFS2, CLSTN3, CCL28, ZSWIM7, KRT10, GOLGA7, FOXP1, NDUFA12, CZIB, SVBP, RASGRF2, RPS21, FAM117A, TRMT13, TRABD2A, NDUFA11, PARP11, AASDHPPT, NDUFB3, HMGN4, TSTD1, TMEM238, CD38, RNF125, NUDCD2, SASH3, PSMB9, ZNF708, NBDY, PHACTR2, CCDC69, AQP3, MAL, PPP1R11, BAX, NSMCE1, ORAI3, DAD1, DNPH1, TRAF5, ATP8B2, RASGRP1, RAB29, STN1, ZNF831, RPL24, ATOSA, RBM38, SUCLG1, RPL7, ACAP1, CASP4, TRIAP1, COX7C, RPL18, BLOC1S4, EIF2D, DNASE2, AKTIP, ERN1, UBLCP1, NDUFA5, TWF2, LAMTOR1, PHF3, RTRAF, NCK2, TRAPPC5, PREPL, MYC, KDSR, DNAJC19, ATP5MC2, GPR174, PPP1R2, NUB1, SSR3, CHMP4A, HIVEP2, MPHOSPH8, NDUFA8, EPB41, TTC39C, SYT11, MGST3, THEM4, DPF2, TCF7, B2M, PSMB4, MTLN, CKLF, SMIM10L1, DNAJB9, IL16, LBH, NAAA, RPS13, ZNF567, TAP1, POLR1H, ZNHIT1, MRPL50, SELENOK, TAGAP, NDUFB5, TMEM9B, PDE7B, TRAPPC1, ITK, INPP5K, APH1A, MRPL58, NOP53, MAPRE2, SP110, NBPF15, TSGA10, NKAPD1, RPL12, CD6, DDX6, ACSS1, TAF7, ECHDC2, NFU1, NUDT2, UBA52, CYB561D2, MPZL3, ATP5IF1, RPL37A, VPS4B, RPAIN, MCRS1, VMA12, STING1, BTN3A2, EIF1AY, TCEA1, PCNX2, SMDT1, RBL2, COA5, TRADD, VEGFB, ARL6IP5, NUDT22, SPINT2, LYSMD2, HABP4, UBE2V1, NOP10, LAMTOR5, YWHAB, TRIM21, STRAP, RPL5, RPL17, MRPL9, RAB11A, TIMM9, JAGN1, NDFIP2, USP46, ACTG1, S100A4, DDRGK1, RPL35, ATP6V0E2, MOB2, YBEY, ST6GAL1, SLC44A2, MEAF6, MBIP, RPL4, MOCS2, STK17A, SYS1, ADH5, GNG10, TMEM59, ESYT1, SLU7, LAGE3, IL32, RPS8, SH3YL1, ZNF428, PLCL1, EIF3E, RHOH, PKIA, CLK1, AP5M1, RPS3, THOC3, PPP2R5C, RPL11, TIGIT, PHPT1, TPT1, SAT2, CAPN7, RPS26, MYL6B, UNC50, RPS23, CAMK4, ATP5MG, ZNF480, IAH1, BORCS6, TMEM126A, EIF3L, SERF2, DDOST, LY75, FXYD5, ACTR1B, KLF2, CREBRF, C1orf50, SEPTIN1, SCAND1, N4BP2L2, ARMCX3, SF3B5, NKAP, MAF, PGLS, SCML4, ABT1, EBPL, COXFA4, SKP1, TRMO, SLAMF1, SNX17, C11orf58, PLP2, HBP1, SYTL2, CCDC90B, HERPUD2, RPL28, LGALS8, CAPN1, FCMR, MFNG, PDHB, LAMTOR4, SERPINB1, ZNF506, ERGIC2, RPL39, FURIN, TMEM243, TRAPPC3, CRIPT, TACO1, DHRS7, EIF1, TZMP1, PSMB1, RPS12, TSNAX, EIF3M, IL10RA, SMIM19, TPR, EGLN2, THAP11, TMEM263, TTC1, RPLP0, PBXIP1, TMSB4X, SUB1, OOEP, CD3D, NIPAL3, CCNC, GADD45A, RASAL3, MITD1, PSMA5, TRIR, MRPL10, PAG1, CCDC92, GBP3, RPS15, KRTCAP2, KLHL28, RPL15, TMEM204, NDUFB2, CIAO2B, UBE2L6, PDCD4, COQ10B, CLEC2B, TCHP, TRAK2, CD4, MED11, RNASET2, EIF3F, ARL2BP, CARS1, SPTAN1, PDCD2, NAXE, ZNF84, STUB1, C12orf76, SAMD9, SLFN5, EID2, TYW3, SEPHS2, PLSCR3, RCSD1, MAN1A2, RETREG1, ZEB1, UBE2F, NSMCE3, RPL18A, ZBED11, AIP, NOA1, DNAJC8, GIMAP4, OXNAD1, DPP7, FRG1, DGUOK, ARL4C, APBB1IP, GOPC, ATP5PO, ABHD13, EMP3, EDF1, TXNDC9, TBCC, MPV17, PNISR, STK4, ARPC3, NAP1L4, RASGRP2, ATP5MJ, CNPY4, CTR9, SYNE2, UFL1, REXO4, LIX1L, DUSP16, PRDX2, VPS33A, SLC35H1, FGD3, TESPA1, RNF44, DYNLT1, BECN1, MRPL46, NPM1, IK, MRPS21, DHRS3, EEIG1, SELENOW, SELENOH, BEX4, ERAP2, MCUB, TSC22D3, MRPS24, P2RY10, TSR3, RNPEPL1, IL4R, SAMD9L, REEP5, LETMD1, NOSIP, DGKA, PHYKPL, RPS15A, EPC1, MRPS12, RFXANK, SNX20, RPL10, ATP6V1G1, GTF2H5, OARD1, ANXA7, GPSM3, KRCC1, ANK3, TRANK1, S1PR4, PPIB, TRAF3IP3, PEPD, KLRK1, URM1, RAC2, KIAA1143, HLA-C, COX11, NMRK1, RPL34, TMEM106B, RPL31, CD3E, ATP5F1D, RPL26, SHFL, CCDC186, ARHGEF1, ZNF394, CBR1, ICAM2, GBP5, FAM217B, DALRD3, SPCS1, GIMAP8, HMOX2, DSTN, RPL7A, TRIM73, LRRC37B, CXCR3, ARMCX6, GABARAPL2, ITPA, PHF11, RPL19, RMDN1, ACAA1, COX14, BET1, PARP15, CASK, TTC14, PSENEN, THUMPD1, SCNM1, SF3B6, HAGH, FKBP5, PSMB10, POLD4, LCK, HLA-B, CNPPD1, CYSLTR1, GOLGB1, MOB4, CORO7, PEX16, GHITM, EIF3G, RAB37, CALCOCO2, LY6E, CISH, SYTL1, TARS3, EMC7, AGAP2, LTAP1, DDT, PCGF5, ZNF24, YPEL3, RPL27A, DAXX, AIMP1, SVIP, CLEC2D, MRPL44, RPL36AL, GTF3A, GIPC1, RGS19, ORMDL3, SLC39A10, RBM4, BICDL1, SELENOS, DOCK9, GLOD4, RPS16, MED10, SRP14, RPL36, LSM8, FAAH2, ITGB7, DDX24, ZDHHC24, UQCRFS1, H1-10, BIN1, TNFSF10, METTL23, SUMF2, SLC16A7, VPS28, ITGA4, PLEKHA3, IGFLR1, EXOSC1, ORAI1, CIB1, MDP1, RPS3A, MRPS33, WASHC2A, COPS4, EEF1B2, ZNF688, TBCB, C1orf56, APOL2, NIBAN1, RPS29, SSR4, SELPLG, LYRM2, FBXO3, MTHFS, GYPC, HACD4, SMIM29, DYNLRB1, SAP18, ATP5F1C, FAU, RPS24, JMY, CD5, CMTM3, ATP5ME, SLC25A6, TNRC6B, MAGED2, MAT2B, SGTB, UBL5, NDUFA1, TOMM7, NIPSNAP1, SARAF, MZT2A, COPZ1, CEP68, SCP2, SNRPB2, METTL5, TSPYL2, SKAP1, TRIM69, OXLD1, YPEL2, WASHC3, PNRC1, MOAP1, RPS9, TRAM1, THYN1, NCBP2AS2, ATG14, ZNF862, BDH2, SIT1, UBXN4, NDUFB8, TMEM179B, RDH14, CCND3, HDDC3, EMC6, POLB, POLR3GL, HLA-E, RPS6, CDC37L1, RPL10A, IRF3, XPC, UNC119, PIGBOS1, SDHD, ST13, TRIB2, ZNF138, GFER, MRPL45, PASK, TXN2, INKA2, PSMG2, PDE3B, TMEM267, RBM48, LRP10, GSTK1, UQCRH, DYRK2, SMIM26, STAM, EIF3D, C1GALT1C1, TRIM52, UQCR11, CUTC, TBC1D10C, MPP7, PACS1, ATP6V0E1, MRPL21, OXA1L, CCM2, NDUFV2, DENND2D, IL7R, TRAPPC2, MRPL52, COPB1, MRPL32, CD48, TRAPPC2L, TNFAIP3, SSR2, ZC3H12D, SLC37A3, SESN3, KGD4, MRPL40, PRDX6, MTRFR, IDNK, POLR3D, JAML, SMARCD1, KLHDC2, KIFAP3, FUNDC2, CD55, FIS1, PCMTD2, DGCR6L, NSD3, RABAC1, PDCD10, NECAP2, GSKIP, NUDT5, NDFIP1, CHMP5, IRF1, ANKRA2, ANXA2R, NLRC5, CD8B, IL6ST, HERPUD1, TOMM6, PDCL3, GUK1, CD2BP2, MAN1C1, MYL12A, P2RY8, ITM2B, PHAX, ABCD2, PAIP2, USE1, NSA2, MRPS23, N4BP2L1, FAM174C, TEFM, MZT2B, NDUFB10, SEPTIN7, DCAF8, CRBN, TAPBP, SELENOF, LTB, FKBP11, ZER1, DDX5, MSL3, EIF3K, TMEM258, CHCHD1, COMMD3, CPNE3, RSRP1, CDIPT, TC2N, MED28, CALCOCO1, CDC42SE2, GMFG, GPHRB, TAF10, RPL13, CCSER2, RPS7, R3HDM4, CLN5, IGBP1, CHMP2A, IL9R, TXNIP, NCOR2, ORMDL1, SORL1, GIMAP5, C9orf78, FGFR1OP2, CFAP36, COX5B, SIDT1, COX4I1, ZC3HAV1, ARF5, RMP64, HINT2, TECPR1, PGM2L1, PYURF, SERINC5, DHPS, NME3, RPS27A, TMEM134, PLEKHF1, ZNF622, LYPLAL1, CFAP97, POLR1D, ANAPC16, MAP3K1, NACA, TMCO1, ZNF580, MT1X, SIGIRR, CYTH1, RPS2, MRPL38, XPA, RBIS, KPNA5, EID1, NHERF1, CHMP2B, TBC1D19, RPS11, LPAR6, REXO2, IMP3, RPL35A, ARHGAP9, GIMAP1, CYLD, PRMT2, HMGN3, TCP11L2, GCC2, TRPV2, HAPLN3, TSPYL1, SEC61B, APEX1, SLC38A1, SNX6, SEC61G, CCDC28A, LDHB, BTN3A1, PHF23, TNFRSF4, PLCL2, RRS1, RNF167, COX6B1, TNFRSF18, CALM1, FAS, RPS18, SNRPD2, CUTA, C12orf57, RFLNB, ZNHIT3, TMA7, LSM6, RNF166, ITM2A, TNIK, USP53, CLK4, ATP5PB, TMEM35B, TNFRSF14, TRMT112, REX1BD, PIGP, ETS1, ZKSCAN1, DENND1C, IFT38, CHIC2, ARL14EP, RIOK2, TMEM50A, VMA22, HCST, ATP5F1E, NUDT16L1, RPS25, TCEAL8, TSPAN14, WDR45, CDC14A, FAM177A1, GPR171, UBQLN2, COPS9, NAPRT, NOL7, VAMP4, CFAP298, SSBP1, HCLS1, ZC3H6, SNAPC5, NT5C, NMI, TPGS1, REST, YIPF5, CNST, SUN1, UBE2Q1, DEF6, RPP38, FLOT2, CD28, VAMP8, CASP8, PARP8, WASHC2C, CBLL1, SSNA1, UBC, TFPT, SRSF8, WDR48, RNF144A, OPTN, ASB8, RRAGA, SURF1, PIM2, PPP1R3F, PTGER2, PTPRC, APOBEC3C, RPP25L, TMEM14A, MPG, C15orf40, RASA3, TERF2IP, SMARCC2, KDM5B, RPS14, PSMA1

Column: mmc3.xlsx-1-Unnamed_0
Genes (1945): HCFC1, TESC, DNAJC9, HNRNPUL2, FANCA, GJB6, CDC6, GLRX2, MRPL20, C17orf58, MRPS15, POP7, MVD, PCLAF, TRAF7, SNX5, CCDC124, DBF4, PSMC4, UBA5, GPN3, CYB5A, CCND2, SAE1, DTL, P4HB, CCNF, TSR1, CD81, RPN2, POLR2D, RRP1, SKA2, NEK2, SNRPG, UTP11, CDCA5, RMI1, PSME2, SFXN2, NOC2L, C12orf75, SFXN1, MPEG1, CDC25A, MSRB1, MCRIP2, SYNCRIP, SCD, FARSB, KDELR2, HSPA5, PPP4C, POLQ, TELO2, PMVK, NUDT8, TIMM44, GINS2, MYBBP1A, GEMIN4, CHTF18, LRWD1, RPA2, MRPL39, UBR7, NUP210, COX8A, AP1M1, PPIF, NT5DC2, CHAC2, ARPC1B, POLR2H, GLRX3, DPM1, HPS6, SAP30, PSMB7, CENPN, MRPL49, DNAJA1, SIVA1, BMS1, DUS3L, LRRC45, RFWD3, FASTKD4, PSMB3, RAD1, TXNDC12, NOLC1, GNB2, PSMC3IP, HELLS, NUP62, KIFC1, MKI67, TK1, HMMR, UBE2A, YWHAQ, PLPBP, TPRKB, C8orf33, RUVBL2, HAUS8, NUP37, CARMIL2, CTDNEP1, IPO4, CFAP68, VKORC1, NUDCD1, TRMT10C, CMSS1, NOL8, POLR3K, VPS25, PRIM1, AHSA1, RTCB, COMT, FDXR, IL13, PGRMC1, EBAG9, EIF5B, CANX, NUSAP1, RAB5IF, SNAPC2, HNRNPA0, ANAPC15, MAK16, TAGLN2, DLAT, TCEA2, DDX46, ZBED2, LMNB2, PCK2, ENOPH1, TRABD, IKBIP, VCF1, MRPL11, RHNO1, EIF4H, AIRIM, MRPL37, YARS2, TMED9, GGCT, RPIA, C1QBP, HMGN2, GRSF1, MAP7D3, RRM2, SLC16A1, ANXA6, DIMT1, H2AC12, RANBP1, NUP50, TGDS, ENO1, RNF8, SGCB, CALM2, ISOC1, ABCE1, LRRC59, SLC1A5, RAE1, CCDC47, RRP8, CDC34, KRT7, CCNB2, SLC39A6, SNRPC, NFYB, EXOSC9, ELOVL1, HMGB3, XRCC6, GSPT1, CCNB1IP1, RWDD4, PNPLA4, AMD1, BZW2, FTSJ1, MCUR1, SACK1D, TEDC1, ZCCHC9, NLE1, ZNRD2, UTP4, GSTO1, BCL2L12, NABP2, EME1, PELO, PLK1, MRPL17, TIMM10, FUT7, ALG8, RPS6KB2, RPUSD3, AP1S1, H4C3, NAA20, CCDC34, TMEM237, CHAF1A, ZNF576, TUBA1B, EMC8, PINX1, IMP4, PSMD8, NCAPH, RAN, BST2, ATIC, AAAS, ITGB1BP1, ZNF519, PPIH, CENPO, NAT10, NOL11, DUS1L, FBXO5, RP9, HPGD, DBI, DDX39B, CDKN2AIP, HLA-DPB1, C12orf43, MTHFD1, RRP9, NME1, XRCC3, PBK, ACADM, OLA1, PSMD4, RNASEH2C, SARS2, HMGCR, PDIA6, CBX5, GPS1, ESPL1, PIN1, PFDN2, RAB8A, ADSL, TBL2, TFDP1, COMMD8, SMC1A, TNFSF14, MTHFD2, BYSL, CHLSN, FIGNL1, SPDL1, SSRP1, CKS2, DTYMK, LAS1L, PLEKHJ1, WDR62, CHRAC1, SCCPDH, ORC1, SLC25A1, SLC9B2, TLNRD1, FAHD2B, CENPI, C1D, NELFE, SRP9, UMPS, EEF1AKMT1, PSMD12, BAG2, MESD, NOL12, WDR76, INCENP, SQLE, BOP1, CDC37, NIFK, MRPL19, TIPIN, HARS1, ACOT7, OSM, IDH3G, SRRM1, RANGRF, GRK2, SMARCB1, PMPCA, KIF2C, PSMG1, MYL6, LRRCC1, MIIP, PAGR1, SLC38A5, HSP90AA1, OMA1, TMUB1, HMGN5, RPL26L1, NCAPH2, BLM, COX5A, COTL1, PRDX1, CARHSP1, MSH6, PARK7, SCOC, FTSJ3, ARPC5L, PKM, RDH10, CEP15, MRPS10, KIF23, NACA, TIMM50, EIF3B, POLDIP2, MCM7, SLC25A5, ASF1B, SLC29A1, ZNF511, METTL13, ADPRS, HYOU1, GEMIN6, E2F8, NASP, KXD1, B3GALT6, POC1A, SEC11A, IPO5, RACGAP1, TUBG1, SEC13, ZWILCH, SLC3A2, CSE1L, MIX23, CEP41, TUBB4B, AHCY, BOLA2, MRPL4, UBALD2, ACAT2, VBP1, EMC4, SEPHS1, CISD1, HAUS4, GINS1, OXA1L, SNRPD3, CISD2, CIP2A, BARD1, SLC50A1, UCHL3, MRPS34, GTF3C6, ZNF598, SPC25, PPM1G, KIF18A, ANLN, RBM42, HNRNPDL, HPF1, PDXP, GRPEL1, HLA-DRB5, GAPDH, NCLN, MRPL55, SIGMAR1, KIF20B, HTATSF1, CDC123, PNN, CTSW, FN3KRP, GTF2H3, DBF4B, SGO1, CCDC150, POLR3H, ARFRP1, POMP, EXO1, PLK4, CKLF, DDX20, PHF5A, TMPO, HAT1, HMGCS1, EIF3A, NDUFB6, PSMB6, RPUSD1, SRM, LONP1, ORC6, UBE2C, GAR1, PRDX3, RFC4, MYO1G, UTP23, BRIX1, FKBP4, FANCD2, PRPF31, DNA2, MRPL35, SASS6, PSMD1, ELK1, NIF3L1, PITHD1, SIKE1, SLC25A10, NSDHL, MLX, NOP2, ATP1B3, PES1, UBE2T, NDUFV1, H3C2, MAD2L1, TMEM70, SPAG5, PSMD11, TMEM205, KIF14, ATAD5, FUS, GEMIN5, PUM3, CDCA4, GTPBP4, FAM89A, DYNC2I2, MCM8, CDKN3, SMIM15, POP5, NUP107, SYPL1, TIMM8B, MED30, SUMO3, H2AX, PERP, HACL2, DEK, CEP20, ARHGDIA, TIMM23, IDH2, BRIP1, YEATS4, SLC25A4, MRTO4, SRPK1, PHB2, NDC80, FAM111B, GPSM2, LIG1, TMEM11, SPOUT1, FUOM, MSH2, SLC27A5, VCF2, DHCR24, PAFAH1B3, CDK1, CYB5B, SLC27A2, RECQL4, NSUN5, ISOC2, FOXRED1, GALK1, ABCF2, ASB2, PSMD13, KNL1, KIF2A, SNRPA, MSRB2, PPA1, POLR2F, TKT, ICMT, SNRPE, PSMD14, ANKRD39, TRMT6, WDR12, TUFM, LRFN4, PIF1, NDUFAF8, PSMA6, CGAS, POP1, VMA21, DCTD, EIF6, H1-3, EEF1E1, NET1, CSNK2B, NTHL1, DYRK4, SNX10, TMEM273, NAP1L1, NOPCHAP1, NTPCR, PIH1D1, LSM11, TRUB1, SACS, CCDC61, PSMB2, PPID, SAMM50, EXOSC2, KLHL23, EIF4G1, NIP7, LSM4, MRPL54, SOCS1, AKR1B1, GON7, SPATC1L, PPIE, IMMT, METTL2B, TARS1, DDX41, DSCC1, NFE2L3, AK6, BCL7C, XRCC2, ENY2, DPP3, HSD17B7, SMC2, ERH, RBM8A, XPOT, SHMT2, SLC7A1, YIF1B, MRPL16, MRGBP, EMD, MSC, CALHM6, RPL7L1, TAP2, PNPO, AURKA, SEM1, DNAJC15, H2AC16, PYCR1, METTL2A, SMCO4, EIF2B2, BLOC1S1, ACTL6A, PTPMT1, DHX33, AIFM1, BUD23, PSMC2, COQ4, RRP7A, HENMT1, MCM2, TP53, SCO1, STRIP2, MTFP1, JPT2, CRELD2, STIL, MANF, RNF187, PGAM5, PDCD2L, HSPA4, DDX54, HSPA8, PFKP, NME6, PPP6R1, AARSD1, CEP57L1, SPN, MRPL3, MRPL27, IL2RA, RCE1, RIC8A, MRPS18C, MCM4, TRMT2A, INTS11, CIAPIN1, TXNDC5, TRUB2, IFI27L1, ECI1, DYNLL1, DNTTIP2, SUPT4H1, SAC3D1, BTG3, AKAP1, AMZ2, PSMD3, RRP36, PSMC1, MRPS7, AKR1A1, MICB, YWHAH, COASY, PSIP1, KIF4A, GRHPR, QDPR, RPL22L1, FIBP, ARMC1, IER3IP1, PMF1, TECR, CTSC, VRK1, GNB1L, LRPAP1, ALKBH2, DEPDC1, PNO1, CORO1A, EEF2KMT, POLE, ARHGAP11B, GOT2, CCNA2, AP2M1, SRI, CLSPN, THAP7, GCDH, E2F4, APEH, NUDC, LARP1, HDGF, PTRH2, PDCL, SKA1, GTF2H4, THRAP3, LMAN2, MBD4, ARF1, EIF3J, HMBS, PRPF40A, YBX1, CHAMP1, TMA16, UBE2S, MVK, TNFRSF8, NUF2, MRPS9, PUSL1, POLA2, PGRMC2, ERVK3-1, SLC43A3, SQOR, TFAM, IL2RB, COPRS, TXNL4A, HMGA1, NQO1, BLMH, MDH2, MAD2L2, MIF, UQCC6, IFRD2, HAUS5, PAXX, ROMO1, FEN1, C1orf174, PEMT, USP14, TMEM97, ACYP1, TTLL12, DCAF13, KPNA2, H2AZ2, DHX9, ADA, RAD54L, PET100, SAAL1, APEX2, CCT3, POLR2G, GPX7, NOC3L, TROAP, SURF6, MZT1, NDUFAB1, TCF19, MCM6, RPA3, RAD23A, H2AC13, PSMB5, NOC4L, PTMS, RAD51C, HJURP, CKAP2L, UBE2N, PTPN7, F2R, USP1, WDR3, CAPRIN1, MIS12, GCLM, HADHA, CEP55, YBX3, HNRNPA3, LIMA1, RBM28, TPX2, FAAP24, MAT2A, HMG20B, CCDC43, HNRNPH3, SLIRP, MRM3, TICRR, PMAIP1, KDELR1, RBX1, WDR77, ZDHHC12, PCMT1, MRPL23, TTC1, TM7SF2, ACOT13, KNOP1, FBL, MRPL12, SNRNP70, PSMD2, NELFCD, LTA, RIDA, DNMT1, ECT2, MIS18A, DDX21, DNAJA3, EXOSC6, ING2, HMGB1, CDC20, DIS3, PGAM1, FOXM1, GALE, LSM12, SOCS2, SGO2, MMAB, CDCA2, BORA, ATP5F1B, USP5, HSPE1, CHCHD10, POP4, GZMA, PML, ALYREF, GSDMD, TXNDC17, PTGES3, NSMCE4A, CENPP, TSEN15, MCMBP, BCS1L, CBX6, ABI3, MLST8, TARBP2, DDX56, EMG1, DHX16, DHODH, NDUFS5, CACYBP, COQ2, FLAD1, TAF9, SRSF1, PEX2, ALDH1B1, EIF5A, SLC25A3, HNRNPAB, MTX1, TOMM5, NETO2, MT2A, MAGOHB, MXD3, DENR, CENPL, SUPT16H, UNG, WDR4, ERCC6L, HLA-DPA1, EZH2, CCT6A, PSMA3, ALDH18A1, CLUH, CYCS, FKBP3, TCF3, CENPA, SF3B4, SKP2, PRADC1, POLE3, SLC35B1, BTBD6, HDGFL2, NUDT21, TRMT5, SHMT1, POLD2, LTV1, CCT7, MRPS25, NDUFA2, PIM1, OGFOD1, MRPL48, ATP5F1A, MRPL28, POLR2E, KPNB1, H1-4, GNG5, SERBP1, CSNK1E, TRIM59, SNUPN, KIF11, SPATA33, TONSL, H1-5, UCHL5, LGALS1, MRPL47, ANTKMT, GCAT, FAU, HYLS1, CHD4, RAD18, PTRH1, SINHCAF, SLBP, SRRT, HAUS2, TST, NAA38, MRPL14, SFT2D1, SF3B2, TRAP1, PSMD7, CYP51A1, PRELID3B, TXLNA, TRIP13, LSM3, ANP32A, TIMCC, MTERF3, HSPBP1, ZNF593, SLC75A1, KARS1, GEMIN2, HMGN1, EXOSC3, GPATCH4, SLC2A4RG, CHORDC1, TEX30, ELAC2, ABHD14A, COA4, DESI1, TRIM28, RPF2, DNAJB11, ARPC2, ATP5MC1, RHEBL1, CENPU, ARL3, CIT, MGAT2, COX16, VASP, MALSU1, DUSP4, ZNF749, TIMM17A, NMRAL1, CASP2, MPDU1, RNPS1, MYB, NDUFS3, HLA-DRA, NUTF2, ADCY3, MTDH, SLC25A39, IRF4, ILF2, EIF4A3, POLE2, SUZ12, HSPD1, TALDO1, TMX1, MRPL42, ACD, PFKL, PFN1, CHCHD2, THOP1, LARP7, HSPA9, SNRNP40, ETFA, NCAPG2, GMPPB, CENPF, DPH3, MRPL57, BATF, C4orf46, IVD, ERLIN1, SUGT1, NDUFS6, RFC2, FBXO4, DPAGT1, SAPCD2, TMEM177, PRPS1, HOPX, SUV39H2, VARS2, RAB1B, UTP6, PSME3, EIF2B1, BIRC5, ALG3, MVB12A, PRPF38A, TPGS2, BRCA2, DONSON, MIEN1, FGFR1, NAA10, DHRS4, LDHA, HNRNPU, CARM1, FAM216A, SURF4, MYEF2, LRR1, CKAP2, SLC19A1, DBNL, PPP1CC, RBM3, ADAM15, INTS13, ATP5MF, EBP, PON2, MYO19, CHEK1, GNPNAT1, RAD54B, BRMS1, PRPS2, AURKB, KCNAB2, RFC3, SMC3, LRPPRC, RBBP8, EMC9, DDIAS, LMAN1, MCM10, SMS, PUS7, HTRA2, NOP14, GDI2, ARV1, TRIP6, SLC27A4, GAMT, MZB1, TIMM17B, AP2S1, HNRNPR, TAF1D, UBTF, NAE1, BRCA1, DDA1, LIF, FAH, RNF126, ARL2, RGL4, EIF2B5, HNRNPK, CISD3, IDH3B, RPP30, HACD3, SSBP4, CBR3, IRAK1, SDHAF3, CENPK, SAMD1, PGK1, LRP8, PARPBP, ARMC10, NUCB2, CCDC51, PDZD11, FARSA, AK2, SLC39A4, UQCC4, FADD, RBM17, VCP, BSG, TMBIM6, COMMD2, ITGAE, SNRPA1, HNRNPC, DHCR7, MPST, HSPB1, HNRNPA2B1, UBE2V2, PNPT1, ATAD3B, CCDC18, RITA1, BDH1, ATP6V0B, OGFOD3, ACAA2, PAQR4, PCBD1, RCC1, RNASEH2B, BRD7, MRPS2, NTMT1, EXOSC8, CMC4, MATK, TSLIG3A, ASNSD1, RLIG1, CTU1, H3C7, YRDC, JAKMIP1, KTI12, UTP20, DAP3, FADS2, SDF2L1, HNRNPF, DCXR, NIT2, INO80E, CTPS1, MCM3, SRP72, MICOS10, LYRM4, PHF7, PPRC1, IPO7, PPIA, CSTF2, C9orf40, CSK, NEIL3, CLTA, UCKL1, NME4, XTBD1, UBL4A, TUBA1C, CNBP, RBM15B, C21orf58, RANGAP1, GPAA1, FDPS, HLTF, CLPTM1L, TTC4, DUSP14, HSD17B12, TUBB, LEO1, CCT4, SLC39A3, TMED2, POLR1B, CTU2, KRR1, PMM1, NUP42, TOR2A, CCNE2, TIMM21, TCP1, FXN, EXOSC5, COQ9, FADS1, H2AC17, PRC1, TOMM40, BCAT2, PDIA3, ASPM, MRPS18A, C22orf39, ARL6IP4, HADH, UBE2L3, SUV39H1, LLPH, HLA-DMA, PRMT1, TAF6, TOMM70, NUCKS1, TACC3, ARL5A, DUSP12, ODF2, CENPW, CBX3, FAM162A, SMARCA5, KIF15, G6PC3, RNF26, WBP11, LSM2, DPM2, ACAT1, RABGGTB, PSMG3, POLR2I, OSTF1, ATPAF1, NCAPG, MRPS16, CD8B, XYLB, NSD2, PUS1, RFC5, CDCA7, CCR4, HSPH1, SNRPB, IFT25, PSMB11, MRPL15, PAK1IP1, TCERG1, MYCBP, GSS, COMMD4, NXT1, GOT1, ALG5, VARS1, URB2, CENPQ, GADD45GIP1, NDUFA10, SRSF2, CCNE1, CAP1, UQCRQ, PSAT1, GLO1, ZBTB32, SLC37A4, PHGDH, MCM5, SRSF9, SDHA, GNL3, BCKDK, ATP5PF, ISG20L2, UTP15, LBR, NDUFAF2, PHF19, PABPC4, SRSF7, SLCO4A1, RAD51, IARS2, PPP1R35, ARL4A, CFL1, IARS1, MFAP1, SF3A3, PA2G4, DPH2, FUNDC1, SPTSSA, PNP, SGTA, ATP23, PTMA, NDC1, CUEDC2, HCCS, HDIP1, YDJC, FAHD2A, PDHA1, COMTD1, MECR, NPM3, STIP1, BNIP1, CHCHD4, NR2C2AP, MCTS1, PFDN6, TMEM14B, MAZ, CEP78, GTPBP3, CLTB, HNRNPA1L3, AUP1, CDCA8, UTP18, CD70, CSRP1, SLC25A11, CHID1, BAG1, PPIL1, E2F1, MRPL24, DIAPH3, TIMM8A, PGP, HSP90AB1, RBMX, TOE1, SCAMP3, CFAP20, MTFR2, POLR3G, ACP1, WRAP53, GTF3C5, TXN, GJB2, PDXK, HPDL, PRKDC, SLC7A5, WDR54, SNF8, ABHD11, CCT8, DNPEP, CCDC137, ERI1, MTCH2, TRAIP, TIMMDC1, SNRPD1, PNKD, AIMP2, APOO, KATNB1, KNSTRN, DDIT4, POLE4, CDCA3, LRRC42, COA7, MRPS17, MRPL18, PSMA4, GCSH, OXCT1, POLR1E, ITGB3BP, EI24, MEA1, UBE2I, BCAP31, B4GALT2, CDK2, FBXO45, TP53RK, FAAP20, ARMC6, PRR11, NDUFS8, ZNF221, TRAPPC11, CALR, CDC7, NOP58, TRAF4, CD74, PRPF19, DDB1, RRM1, THEM6, NOP16, MTX2, SDHB, GNGT2, ACTB, WDR18, BCCIP, UCK2, PYCR2, MYDGF, SLC39A14, EIF4EBP1, CLN6, BORCS8, RER1, HAUS1, GNAI2, HSD17B8, ATAD2, BOLA2B, EIF4A1, TYMS, SKA3, ACLY, DDX39A, PRDX4, PSMA2, CALM3, RPL23, TMEM109, ANP32B, DNAAF5, DCUN1D5, UQCC2, ADISSP, VPS29, DLD, NUDT15, SSR1, URB1, OSGEP, MRPL41, GRK6, FKBP1A, UPF3A, SDHAF1, TOPBP1, ARHGAP11A, POLR1F, RCC2, MCAT, NDUFAF3, INTS10, GRWD1, HPRT1, RIOX2, SMC4, COX17, BRI3BP, C17orf75, PCYT2, SF3A2, ZNF706, NOP56, BAK1, MND1, NOM1, XRCC5, C1orf35, HSBP1, RFT1, OIP5, POLR2L, SRRD, SLF1, UBB, TIMM22, MDH1, METTL26, GEN1, ILF3, QTRT1, SARS1, POLR2K, SCLY, VDAC1, TSPO, CDKN2D, POLR1G, DMC1, AKT1, CPAP, CENPM, PUF60, TXLNG, PSMA7, COA8, CD8A, RIOK1, METAP2, TUBA4A, MED8, NDUFS7, DAZAP1, DRG2, NONO, CDK2AP1, MPHOSPH6, H2AC11, PREB, VDAC3, TMX2, FBXL6, ZWINT, NKG7, STX10, ABCF1, PAF1, PDCD11, WDHD1, TIPRL, SNRPF, HDAC2, TMEM167A, MSTO1, FASN, PRMT5, PPAN, LSM7, ERI3, KHDRBS1, PELP1, BATF3, KHSRP, FDX1, ELAVL1, SNU13, CDC23, GFUS, DTD1, SRD5A3, TCOF1, PLGRKT, PMM2, STOML2, HDAC1, TMEM160, WEE1, PSMC3, DERL2, THUMPD3, BUB1B, SFPQ, SEPTIN11, RAD21, TMEM18, ZNF367, GTSE1, DMAC2, MRPL2, PGM2, COPS3, GTF2A2, SDAD1, POLD1, TMEM106C, LYPLA1, RFK, HRAS, JPT1, GNL2, PDAP1, RXYLT1, CNIH4, NPDC1, HEATR1, UQCC3, DUT, PET117, UBAC1, DLGAP5, KMT5A, DKC1, ELP5, CHCHD7, VDAC2, TMEM186, CEBPZ, DDX49, UHRF1, CDC45, MPV17L2, PHF6, MRPL13, ESCO2, LETM1, ARPC4, DCK, TIMELESS, RALBP1, SPCS3, ELP6, BUB3, DDX1, JMJD8, DCPS, CDT1, UBE2M, CLIC1, MRPL51, UROD, LMNB1, BAD, BUB1, TOR1A, WDR46, FH, ARPC5, PPP1R14B, UTP14A, NUP85, DDX55, G3BP1, EPRS1, EXOSC4, HIRIP3, MRPS35, CMC2, HNRNPM, ECHS1, CENPV, CENPH, RBFA, FANCG, YIF1A, MAD2L1BP, POLA1, OTUB1, UQCRC2, HIKESHI, TOP2A, SLC25A32, CHAF1B, U2SURP, MYBL2, RAD51AP1, NCAPD2, TPI1, MAGOH, EIF1AX, CMAS, LYAR, ZPR1, GART, EEF1AKMT4, SF3B3, WDR36, CARS2, ANP32E, PRPF4, RABL6, HLA-DRB1, LARS1, REEP4, SRSF3, NOAZFP, TMEM208, EXOSC7, TOMM34, CLNS1A, H1-1, FASTKD3, MTA1, TIMM13, SLC2A1, ATP5MC3, MTHFD1L, FDFT1, WARS1, MRM2, TUSC2, ANAPC11, ELOC, AKR7A2, IGSF8, F8A1, PSMD10, PPP5C, GMNN, CASP3, CETN3, SLC52A2, DHFR, GUSB, CENPB, PTTG1, ENTR1, ITM2C, SFXN4, C11orf24, ABHD10, BUD31, SPC24, RABGGTA, NT5C3B, UFD1, COQ3, CCDC86, HDAC3, IDI1, CAD, PDIA4, UQCRC1, PCNA, CENPS, SNRNP27, SNRNP25, HLA-DQB1, GSTP1, ODC1, CCDC138, CDK4, H2AC14, MID1IP1, TRNT1, KCNQ5, DYNLT2B, TOR3A, NDUFA9, PRKRA, NUP155, VANGL1, ITPRIPL1, DSN1, PPAT, JMJD4, DDX28, CYC1, NHP2, GMPS, HSD17B10, RPUSD2, CEP57, CCDC167, PAM16, DCTN6, TMED3, STMN1, DOHH, UBA2, PKMYT1, NCAPD3, CDCA7L, HIGD1A, NANS, RAVER1, KIF22, IMPDH1, ADRM1, ARL1, PCCB, NUCLEOLIN, GLRX5, HSP90B1, DNAJC2, MMS22L, COPS6, MRPS26, PTGES2, CKS1B, SLC5A6, UBE2D2, ELOF1, GGH, MED31, CENPX, POLR2J, ZDHHC16, PPP1CA, USP39, RCCD1, TADA3, SET, HLA-DQA1, SLX9, MLEC, MRPL1, RRP15, H2AZ1, GEMIN7, THOC6, KIF20A, MSMO1, MELK, DPY30, HAUS6, EBNA1BP2, ARL6IP1, YWHAE, BABAM1, PXMP2, SH2D2A, DMWD, CBX1, FANCB, TTF2, RECQL, HMGB2, RNH1, CCNB1, SMIM30, SRPRB, ZMYND19, TBL3, PDCD5, BACC1, MTRES1, CD320, NUDT6, WDR43, ATAD3A, CKAP5, PDRG1, IDH3A, TTK, RNF181, KIF18B, EIF2S2, TPM3, DEPDC1B, COPS8, SH3GLB2, BANF1, WDR5, PRXL2A, RCN1, PTK2, PARP1, WDR1, HNRNPD, GINS4, DFFA, NDUFA6, PRELID1, NUDT1, CPSF4, DCTPP1, CENPE, AFG3L2, RNASEH1, NDUFAF4, RARS1, APOBEC3H, CCDC28B, SLC35F3, PHB1, SRSF10, SLC25A22, DNAJC21, RRP1B, TRMT61A, ESF1, H3C8, BOLA3, MRPS5, EIF2S1, AAMP, METTL1, DNAJC7, SHCBP1, MSH5, NUBP2, AGPAT5, CTNNAL1, NUFIP1, CCT5, ERAL1, MLF2, RBBP7, MAPKAPK3, TFAP4, PTBP1, RUVBL1, PARD6A, CCT2, HDHD5, TTC32, COX20, PFAS, MRPL22, PDSS1, ATG101, LSM5, VPS4A, RPL39L, AURKAIP1, SKIC8, TGS1, PAICS, B3GAT3, IMPDH2, TSFM, TIMM10B, NUP35, MRPS11, PSMC5, NENF, TPM4, RPS17, SSB, RNF5, FANCI
